Paper: PMC9133079
Source: Rummagene, which extracts columns of genes from supplementary tables. Genes are given as human symbols even where the study used another organism, and not in the table's order.

Column: 41598_2022_13043_MOESM2_ESM.xlsx-Dataset_1_3_-_Supplementary_dat-Unnamed_1
Caption: 1.2 × 107. In total, 11,398 genes for each treatment were mapped (Supplementary Datasets **1.1**)  Supplementary Information 2
Genes (291): MOB3C DSP C17orf67 RTP4 TNFAIP6 DUSP5 AP1S3 NBN TNFAIP3 SULT1A1 BCL6 SAMD9 RND1 APOBEC3D CD47 KLF2 NEURL3 IRF6 GBP5 TAP2 RRAD NFE2L1 CTSS MUC1 APOL3 ITGB4 NUPR1 TNIP1 CCL5 PHF11 USP18 TXNIP ZC3H12A TRANK1 PDCD1LG2 IKBKE ARID5A BIRC3 TRAPPC2L LIPA LTB CTHRC1 GBP3 IRAK2 NFE2L3 CEACAM1 TMEM106A IFI35 H2AC6 NFKB2 MSX1 TNFAIP2 TRIB3 GCH1 ISG20 SUSD6 GBP4 BRI3BP NT5C3A TNK2 C1QTNF1 LAP3 CEBPD IFIH1 RHBDF2 TMEM132A ARHGEF40 CNDP2 ZNF185 VCAM1 HERC6 ADM2 ATF3 TMEM171 TRIM69 WTAP NME1 HERC5 IL1RN IRF2 SCARB2 IFIT3 SLC15A3 ACTBL2 IFIT1 PLA1A PLA2G4C BLTP3A CSF1 TFPI2 DSE TNFSF13B OAS2 PLEKHA4 SPHK1 KRT18 GBP1 FAM107A IL24 ITPKC IL32 DRAM1 NRCAM SLFN5 CLEC4E GOLM1 UBE2L6 HSH2D TUBA1A MAP2 IFIT5 TNF RSAD2 ABCA1 LIPG TRAF1 APOBEC3F OPTN NFKBIZ C1R PIK3IP1 PDGFRL OAS1 PTX3 TRIM22 TRAPPC9 RIGI LACC1 IL1A HLA-F STAT2 C1S GCA ANGPTL4 TMEM229B RAB42 GBP2 IFIT2 TNFSF10 GAL3ST4 NMT2 SESN2 DDX60 USP54 STC2 G0S2 POU2F2 MX1 CX3CL1 CSF3 RELB IFNB1 CD40 TRIB1 LRG1 SLC7A2 THEMIS2 C19orf33 LYSMD2 CMPK2 NUB1 SLC38A5 PPM1K JAK3 PMAIP1 MLKL RUNX3 SP110 CXCL12 HDAC9 PSAT1 MAFF TMEM268 MX2 CXCL10 APOL6 MDK CCL2 UXS1 SAA2 ICAM1 MYD88 DDX60L CCDC71L WARS1 TYMP RBM43 IL15RA LGMN DNPH1 AREG RNF19B TRIM21 CXCL5 GIMAP4 ERN1 APOL2 HAPLN3 SECTM1 IFNL1 CCL20 BATF3 PSMB9 PDZD2 IL23A SYNPO2 TENT5A C3 NAV3 CFLAR CXCL11 LGALS9 TMEM256 BAG1 SLC2A6 CARD6 NFKBIA APOBEC3G APOL1 NFKBIE H2AC25 TAP1 SLC25A28 NKX3-1 GMPR GPRC5B COXFA4L3 BBC3 IL6 JUNB TLR2 OASL CXCL1 CACNA1A SLC12A7 PSTPIP2 LIFR ASNS IL7R CXCL8 STOML1 SERPINE2 CD82 PLAAT4 CLDN1 TMEM87B SHFL CXCL2 IL33R IL4I1 CYLD SAA1 CNKSR3 TRAFD1 CLDN14 EPSTI1 CXCL6 IL18R1 IRF1 HIVEP2 CXXC5 ETV7 STAP2 BLZF1 NMI PANX1 RIPK2 TRIM5 DHX58 FAS SAMD9L SELE FST NCOA7 CCR10 SEPTIN9 HECW2 TLR3 RAPGEF5 FLT1 LAMC2 LAMB3 FBXO32 ZC3H12C LAMP3 BATF2 POLR2L TRIM38 IL18BP CXCL3 DEPP1

Column: 41598_2022_13043_MOESM2_ESM.xlsx-Dataset_1_3_-_Supplementary_dat-Unnamed_2
Caption: 1.2 × 107. In total, 11,398 genes for each treatment were mapped (Supplementary Datasets **1.1**)  Supplementary Information 2
Genes (290): LAP3 USP54 BATF2 CTHRC1 LTB GBP2 C19orf33 NT5C3A BLTP3A TRIB1 IL6 GCH1 TNF JUNB GMPR DNPH1 DEPP1 IRF1 IL1RN TMEM106A STAP2 PIK3IP1 NRCAM CCL2 H2AC6 CXCL10 IRF2 BLZF1 DSE MAP2 NUB1 BCL6 SELE ZNF185 RAPGEF5 C1R CXCL6 PSAT1 LGMN MAFF TMEM87B SOD2 HECW2 DRAM1 RHBDF2 CXCL5 TXNIP LGALS9 GAL3ST4 SYNPO2 TMEM229B MUC1 APOBEC3G CXCL8 POLR2L CXXC5 ASNS TRAFD1 ZC3H12C APOL3 APOL2 RUNX3 IKBKE PDGFRL TENT5A SLC38A5 KRT18 GBP5 PSMB9 GBP3 SERPINE2 COXFA4L3 TNFSF13B NFKBIE CX3CL1 CD82 LIFR RND1 OASL SAMD9 STOML1 DUSP5 TRIM22 TRIM5 CCL5 LRG1 SLC15A3 PLAAT4 IFIT2 MYD88 CMPK2 PDZD2 MOB3C SUSD6 PLA1A PSTPIP2 AREG IFNL1 ITGB4 CFLAR FBXO32 TRIM69 IFIT1 CNKSR3 TMEM268 TFPI2 ACTBL2 HAPLN3 IL33R LIPA NUPR1 TRIM38 JAK3 IL7R TYMP MX2 ICAM1 NFE2L1 TNFAIP3 PLA2G4C OPTN TNIP1 SAA1 CYLD PDCD1LG2 GOLM1 STC2 DDX60L SLFN5 IL18BP CCDC71L SAMD9L GPRC5B POU2F2 RAB42 TRIB3 UXS1 TNFSF10 GCA RIPK2 ETV7 TAP2 SPHK1 ARID5A IFNB1 SLC2A6 ITPKC FAS NFKBIZ RELB CACNA1A HDAC9 ANGPTL4 BATF3 IFIH1 NEURL3 NAV3 DHX58 TMEM256 PANX1 CARD6 HERC6 SESN2 OAS1 NMT2 RSAD2 NFKBIA IRF6 RIGI STAT2 ABCA1 LIPG NMI USP18 IFIT3 BIRC3 RNF19B FST IL23A WARS1 HLA-F FAM107A HIVEP2 LACC1 NBN APOL6 IL15RA CEACAM1 PHF11 TRANK1 PLEKHA4 SULT1A1 CCL20 TMEM132A IFIT5 SHFL PTX3 NME1 NFE2L3 CXCL1 TAP1 TRAPPC9 MLKL IL24 GBP1 EPSTI1 MDK CLEC4E CXCL12 THEMIS2 FLT1 HSH2D MX1 CXCL11 DDX60 TLR3 C17orf67 APOBEC3F TRAF1 CD40 ISG20 LAMP3 APOL1 CEBPD LAMC2 VCAM1 CSF1 C1S RRAD LYSMD2 SECTM1 RBM43 CNDP2 TLR2 CLDN14 IL18R1 NKX3-1 GBP4 TMEM171 G0S2 BBC3 DSP TNK2 TRIM21 AP1S3 CLDN1 C1QTNF1 SAA2 KLF2 C3 ATF3 IFI35 PPM1K GIMAP4 HERC5 APOBEC3D IL32 CSF3 TRAPPC2L CCR10 TNFAIP6 IL4I1 CXCL2 CD47 TNFAIP2 BRI3BP BAG1 TUBA1A SP110 ZC3H12A RTP4 IRAK2 WTAP NFKB2 SCARB2 PMAIP1 NCOA7 SLC12A7 OAS2 ARHGEF40 CXCL3 LAMB3 IL1A SLC25A28 UBE2L6 ADM2 CTSS SLC7A2 MSX1 H2AC25

Column: 41598_2022_13043_MOESM2_ESM.xlsx-Dataset_1_3_-_Supplementary_dat-Unnamed_5
Caption: 1.2 × 107. In total, 11,398 genes for each treatment were mapped (Supplementary Datasets **1.1**)  Supplementary Information 2
Genes (292): DRAM1 JUNB C1R GAL3ST4 HAPLN3 SOD2 CCL20 GBP1 GIMAP4 APOBEC3F PPM1K NT5C3A BAG1 TRIM21 C17orf67 POLR2L SAA1 HECW2 IRF6 TFPI2 LGMN PANX1 PDCD1LG2 CTHRC1 TNFAIP3 FST IL32 LYSMD2 GCH1 NEURL3 RIPK2 IFIH1 H2AC6 IFNL1 STAP2 CACNA1A KRT18 USP54 HDAC9 STOML1 C19orf33 PDGFRL DUSP5 SESN2 WARS1 TRAPPC9 HIVEP2 SLC2A6 PSTPIP2 PSMB9 CD47 SLC15A3 TLR3 POU2F2 GOLM1 NUPR1 CSF3 IL24 LIFR NME1 FBXO32 TNF IL4I1 TMEM106A PLA1A SHFL H2AC25 IKBKE FAM107A AREG WTAP PTX3 CD82 NFKB2 STAT2 DHX58 TLR2 TNK2 CNDP2 PDZD2 TRAF1 IL7R RRAD NFKBIE TMEM171 ARID5A C3 MAP2 ITPKC ZC3H12C MDK TMEM132A MYD88 ANGPTL4 CYLD PHF11 SLC25A28 RNF19B SPHK1 SLFN5 AP1S3 IL23A FLT1 IRAK2 IRF2 LAMB3 GCA CCR10 TRIM22 RAB42 STC2 HERC5 BATF2 MSX1 HSH2D IFIT2 ARHGEF40 RSAD2 CXXC5 IL33R LRG1 CEACAM1 LTB TRAFD1 APOL6 TNIP1 NRCAM LAMC2 DEPP1 IL6 DDX60 CXCL10 BLZF1 BBC3 SLC7A2 NKX3-1 ISG20 CCL2 VCAM1 MUC1 SELE RND1 LAP3 HLA-F SEPTIN9 USP18 TRIM69 PLEKHA4 IL1A CXCL1 LIPA GPRC5B NMT2 FAS DSE NFE2L3 BATF3 CCL5 CXCL2 CMPK2 NAV3 RTP4 OAS1 GBP2 MX1 ZNF185 TMEM87B CLDN14 LGALS9 TRAPPC2L MOB3C IFIT1 SERPINE2 SUSD6 IFNB1 CXCL12 TRANK1 KLF2 TAP2 APOBEC3G SAMD9 CLEC4E BCL6 DNPH1 SAA2 TNFSF13B IFI35 TNFAIP2 PMAIP1 IL15RA ETV7 ITGB4 CCDC71L ICAM1 BLTP3A CX3CL1 TMEM256 COXFA4L3 ACTBL2 OASL CFLAR THEMIS2 CXCL8 RHBDF2 SYNPO2 G0S2 BRI3BP TRIM38 MLKL TRIB1 OAS2 C1S OPTN RBM43 TYMP APOL3 CXCL3 ATF3 APOL2 MAFF RAPGEF5 RUNX3 ABCA1 LAMP3 CLDN1 C1QTNF1 LIPG GBP4 TENT5A NFKBIA DSP UBE2L6 RIGI CEBPD ERN1 CXCL11 PLAAT4 NBN CXCL5 APOBEC3D TRIM5 GMPR ADM2 IL1RN NCOA7 SLC38A5 CSF1 IFIT5 TRIB3 GBP3 IL18R1 NMI ASNS SLC12A7 SECTM1 PIK3IP1 CXCL6 TAP1 BIRC3 IRF1 MX2 RELB TXNIP ZC3H12A NFE2L1 PLA2G4C TNFSF10 GBP5 NFKBIZ SULT1A1 CNKSR3 TUBA1A SAMD9L PSAT1 CARD6 SP110 CTSS IL18BP TMEM229B LACC1 HERC6 APOL1 TNFAIP6 SCARB2 NUB1 TMEM268 DDX60L CD40 JAK3 EPSTI1 IFIT3 UXS1

Column: 41598_2022_13043_MOESM2_ESM.xlsx-Dataset_1_4_-_Supplementary_dat-Unnamed_1
Caption: 1.2 × 107. In total, 11,398 genes for each treatment were mapped (Supplementary Datasets **1.1**)  Supplementary Information 2
Genes (962): DDX60L ARL14EP ZFP36L1 MAFF CHMP4B INCENP CXCL8 NUP153 ZNF346 WNT2B ZNF48 TRIB3 SORBS2 TENT5A IRAK2 MEGF8 PRR5L SLC36A1 CXCL5 PUDP FST MB21D2 BIRC3 SFI1 AZI2 ANXA8L1 BLCAP MECR ZNRF3 EXOSC9 POT1 PRPS2 MYO9A ITFG2 SLC35F6 NFKBIZ EDNRA NUFIP1 TAP1 COL5A2 ATOSB IL1B G0S2 ZBTB10 L2HGDH FOS DDIT3 HCCS GCH1 ERG CANT1 POU2F1 GBP3 ZNF419 EPHA2 TMEM177 BCL3 CBX6 JUN FAM171A1 CTDSPL KRCC1 SDCBP2 TAF7 MSX1 ODC1 B4GAT1 MVB12B ARVCF CTSS AUNIP RUNDC1 MAGI1 SEMA3D CDCA4 CHIC2 COXFA4L3 TMEM101 NDST1 MTMR11 KLF4 INTS2 CDK5RAP1 TRAF2 TEDC1 PAN2 MEF2C SESN2 IL7R ATP2B1 CCNF SNX33 GK5 RGS20 ALKBH4 HSCB CLDN14 CACNA1A CDC42EP2 GRWD1 SFR1 MRPL28 YME1L1 HSH2D NUDCD3 ZNF217 CCBE1 ID1 VCAM1 ZNF107 PCYOX1L CSGALNACT2 JARID2 AGAP1 ETS1 YRDC CCDC122 RNF121 LAMTOR3 BORCS8 DUSP16 ALG3 GALNT15 TMEM132A INSR CSF1 SLC16A6 PDRG1 GRK5 SKI CCDC59 USP49 EGFL8 H1-3 OARD1 MBP TIGD3 OTUD4 NFATC2IP ZNF267 CCNB1IP1 EFNB1 ZNF354A KIAA1671 DGCR2 THBD TYMP POLR1A MASTL ARFGAP1 SEC24A CCDC71 ARHGAP35 FAM219A FOXF1 PWWP3A EHD2 ANKRD1 CHST12 CCDC88C ARHGEF17 INTS12 PRRG4 AKT2 PIP5K1C GTF2B ZNF670 B3GNT5 PDZD2 FBXO38 CTDSP1 GCA TRIM69 WTAP GNA14 ZNF652 MLYCD ACTG1 ID2 UBASH3B A4GALT JMJD6 STAT5A PAFAH1B2 RNF220 PPP1R10 SLC25A28 JMJD4 ETS2 DOLK TAF13 FASTKD1 SNX8 MYLIP PTPN1 NFKBIE GRAMD2B ANXA5 TBC1D13 PIBF1 VANGL1 ARHGEF15 ZBTB21 EGLN2 CLDN11 PELI1 LRP6 TOX FBXO5 CXXC5 CHMP5 HEATR6 EEF2K LIMS2 IER3 PSMA6 EPC1 CTDSP2 BTG3 SPRYD3 ETV3 ELL HERC6 HSPBAP1 RSAD2 RTL10 WDR4 C19orf47 SBF1 DNAJC16 CYB5D2 OSER1 SLC16A3 PEX11A MPZL2 LYRM7 BOP1 RASSF7 SUPV3L1 ATP5MC1 DGCR8 NFKB1 LONP2 CPEB3 POP1 PCGF1 ZNF397 VKORC1L1 BCL2L11 FJX1 PTPRJ NAIF1 IL4I1 SH3BP2 IL18R1 HES1 THUMPD3 GAREM2 RCAN1 SYNPO2 CXCL10 THOC1 ZNF143 RNF19B CACNG8 GADD45A RUNX1 RBM19 XAF1 CNKSR3 RELB SNRNP35 IFIT3 NFKBIB STEAP2 TRPC1 KDM2A FRMD6 SERPINE2 C1orf54 BMP4 AKIRIN2 AMOTL1 ZC3H6 MIS12 FOXN3 LAMB3 DRAM1 SLC27A4 NMT2 TRA2A SLC9A8 SLFN13 EHMT1 NAV1 TMEM250 SPACA6 HERC5 TBC1D4 NR2F1 PIP5K1A ST6GALNAC4 TNFAIP3 IFNGR2 DENND5B GBP4 GPRC5A POFUT1 TBC1D25 NCS1 LST1 ANGPT2 VDR GRK4 AGPAT3 E2F8 ADM2 ATOH8 NBEAL2 MAP3K6 EFNB2 PPP1R15A TNFAIP8 ZNF784 C1QTNF1 PPP1R9B IL23A CLDN15 ASB1 IGHMBP2 TUBGCP3 IFT20 RND1 VAV2 KCNK6 MTF1 ZFYVE28 CWC25 ZMIZ1 PRELID2 RNASEK TNFRSF1B ZNF620 FBXO46 CPEB2 PANX1 CGAS USP54 NKX3-1 ABL1 ENTPD4 HEG1 ITPR1 TICAM1 MANBA EGLN1 SEC14L1 ZC3H12C GJA1 TDRD7 TLR2 LTB CYTH3 ZFPM2 ZBTB42 SMAD1 METTL25B ZNF526 STOML1 TRIM21 KATNAL1 ATF7IP2 TPRG1L STIL NME6 NFIC SLC39A11 GATD1 RAB32 FLNC PRR11 KLF11 PRIMPOL LDLRAD3 MPI NR2F2 SMAD6 LAMP3 BCL6B ERN1 EAF1 ANKRD52 TRIM26 CCL2 GLIPR1 MIEF2 ACOX3 RIMKLB HIF3A NCR3LG1 PATL1 TLR4 RIPK2 TIFA MDC1 ITPRIPL1 TNFAIP6 ABHD17C DDX59 CSPG4 TMEM181 TPCN2 NOA1 SLC30A4 FBXO31 ING3 GFOD1 SEPSECS RAB42 NXF1 ZNF525 CHKB MAP3K5 ING1 PUF60 CPTP ESM1 PINX1 LHFPL2 KCTD7 RFWD3 KLF10 ENDOD1 MEGF6 TSLIG3A SELE ARRDC3 ZNF500 TXNIP ATF3 ZNF317 SPPL2B NSMCE3 MYL6 REL WAC NHLRC2 ISCA2 PLXNA1 TNFRSF10D GEMIN4 TECPR1 PAXBP1 RAE1 IFIH1 IFIT2 HDAC9 MLKL MAP7D3 XDH BAZ1A RTP4 ZBTB16 DCP1A PPP1R8 DCAF7 TRAFD1 LMO4 LAMA5 KIAA0930 GCNT1 BIRC2 FIGN CYLD TYSND1 ZBTB45 RAB11FIP3 FAM222B PUS3 FOSL1 BBIP1 SPCS3 PUS7L ZNF773 JUNB IL1RN CCL20 GAB2 IL1A PPP1R18 NCKIPSD S100A2 MELK NR4A2 USP18 HAPLN3 NXT2 PHF11 COA7 CDKN1A SERTAD1 AHNAK2 RRAD IVD ZNF550 MLXIP ZNF274 INPP5D CXCL3 STX10 KBTBD2 BHLHE41 GXYLT1 SMIM30 PPP2R1B SYDE1 C9orf85 BRI3BP DKK1 MED28 NXN IER2 IFNB1 MTFR2 HBEGF CMIP ANKRD54 AKNA RALGPS2 MRNIP GNA13 FBXL18 HECW2 SLC25A25 NEURL3 ZNF621 CRIPT IFI44 ZC3H12A MSRB1 CCNL1 ZHX3 HNRNPC TWIST2 MTCL1 SLC35C1 TATDN3 FAM20C NBN METTL1 CSRNP1 SLC35B3 LIPA FLI1 SERPINH1 DZIP3 ZMYND19 PPM1D GPBP1 PALB2 NOVA2 PSMB8 ZBED11 TET3 PDGFB UMPS RNMT KHDC4 TBC1D9 RMND5B STRIP1 SF3B4 ZMYM5 ST7L LACTB GON7 MYCT1 TIAM2 ATAT1 SKIL GBP1 KCTD20 TTPAL NFKBIA MAFG CLDN1 TTLL3 PTPN23 OASL METTL18 ALPL TUBA1A GBP5 NFE2L2 ZNF654 FBXO42 NDE1 CCN2 SLFN5 WDR35 LIG4 CCNT2 ICAM1 PHYH FRMD8 ZFAND2A CLINT1 KANSL1L SLC26A2 MPP4 KDM6B OMA1 HIF1AN EFNA1 KLF7 TRA2B TBK1 TRANK1 FANCC NIPA1 PARP6 AKAP17A RND3 MT1E BRD8 SOX12 MAVS EPHB2 CBX4 FOXO1 LGALSL TTN E2F7 ZNF445 DSP PRCC MTO1 UVRAG TNF MRRF PIK3CB DUSP14 DUSP6 PLXNB1 PAWR MBTD1 CDCA7 CBX7 AVEN RNF41 PDE4C GJC1 TMEM187 TAF11 KLHDC8B TGIF1 SDC4 ZBTB6 PRKCE PLEKHG3 REPIN1 ZFP64 TRAPPC1 TFCP2 SLC38A12 DNAJA1 EPOP TIMM10B EZH2 TSPAN17 IL6 CFLAR DCAF16 PSTPIP2 AMZ2 OXSM RUNX3 RNF24 CCNE1 AR WDR53 FZD2 RBBP6 AP1S3 CDC25B NAV3 PDK4 AZIN1 DNAJC5 UBA7 PPM1K THAP5 KATNBL1 CEBPG CREM TNFAIP2 CUL4A SMIM19 FAAP100 CCL5 NEDD9 IL15RA KBTBD8 TBL1X ORAI2 SNTB2 NEURL1B SMOX TATDN1 ALDH1B1 HIVEP2 MGME1 LYRM1 SMURF1 LDLRAP1 PTP4A1 CPT1A SLC38A2 RGS4 ABHD15 TGFBR3 KDM6A GBP2 BATF2 ADAM17 DHX58 FZR1 VPS18 PHF23 ST3GAL1 IFNL1 NACC2 NUDCD2 C5orf24 ZNF672 IFFO1 AP5S1 TNFRSF1A ZC3HAV1 ZNF134 LAMA3 RPL26L1 TMEM217 TAL1 GCLM NCOA7 BHLHE40 SPC24 CEP135 SCML1 SRGAP2C ENO3 RFT1 TFPI2 FIP1L1 SMUG1 PRRC2A BRD9 APOL6 ABCD3 MYCBP TRAF5 SLC29A1 RIPOR2 IFI16 NIT1 EIF2AK3 NIF3L1 NOCT TMEM201 LRRC32 DDX60 MYD88 CSF3 SEMA6C FNDC3A ABCC1 SH3TC1 OPA3 DGKQ EEF1AKMT2 LRRC47 DUSP8 SLC30A6 GDF5 RBM43 IMMP1L HSPA14 EMG1 C2orf68 HDAC11 MRPL27 ACTBL2 CLEC2D FAM53B DAXX SOCS3 PLEKHA4 ACADS ZBED8L EFTUD2 LRRC58 LURAP1L TYW2 RRS1 ROR1 NSUN6 SLC66A2 CEP63 MED18 SPATA2 FOSL2 DSE RAB11FIP1 RASIP1 VAMP2 KDM4B TRIB1 BCL6 AIF1 BRCA2 IL6R PTPRE LPCAT1 TMEM120B MN1 CLCC1 CXCL2 DNAAF10 RAP2C PTGES2 TRMT2A SESN1 PLA2G4C LRG1 NUDT4 MAD2L1BP ARID5A TANK ATG9A TAF1D MYBL1 TJAP1 CXCL6 PHF1 ORC5 TRMT6 TMTC1 RRM2 METAP1 CD93 DOK1 CENPI TXLNG ARL5A LAMC2 EGR1 CCNL2 CROCC DDI2 WDR82 ZNF44 RIOX1 PCF11 KBTBD6 LTA RXRA ZUP1 RBMXL1 CTC1 GADD45B AGPAT4 SH3PXD2B BUD31 PLEC WIPF2 RTL8B NT5C3A CSTPP1 CXCL1 UBALD1 MXD1 C1S ZBTB5 MAPK12 FEM1C HRCT1 KAZALD1 PRPF39 TSPYL1 TRIM14 THAP6 RYBP BBC3 IRF1 METRNL CCDC85B PMAIP1 ZNF7 TBC1D16 FAM217B FAS RIC1 TNFSF13B LRRC41 XYLT2 UBIAD1 LIMA1 ARFRP1 LARP1 SPOUT1 CD274 THAP7 MLLT11 RSRC2 POC1A EPHB4 TMTC4 LAMA2 NCKAP5L GORAB ZBTB17 SMAP2 PTBP2 BAIAP2 TRAF1 PLA1A ZNF205 MAST2 TIPE1 SH3RF3 IQCB1 SCAF4 OAS1 TMT1A CLEC4E IQSEC1 NFKB2 TXNRD1 CLK1 NR2F6 FGFRL1 TAB1 CDKN2B NPR3 PNPLA8 DUS4L BCL10 PXMP4 TTC32 PIGM IGFBP1 GPCPD1 CXCL11 RHBDF1 PLAUR CX3CL1 PCNX1 C11orf24 BATF3 FKBP14 BOK

Column: 41598_2022_13043_MOESM2_ESM.xlsx-Dataset_1_4_-_Supplementary_dat-Unnamed_2
Caption: 1.2 × 107. In total, 11,398 genes for each treatment were mapped (Supplementary Datasets **1.1**)  Supplementary Information 2
Genes (965): CPTP NIF3L1 ENO3 ZC3H12C MVB12B TSPAN17 EIF2AK3 CCDC59 SKI ANXA8L1 DDI2 AKNA ZBTB21 TNFAIP6 ING3 ZBED11 CRIPT ZBTB17 SMAD1 G0S2 CBX6 BRD9 CDCA4 GDF5 TRPC1 SERPINE2 ZHX3 THBD HEATR6 RTL8B DRAM1 FOS NBEAL2 TET3 TRIM21 B4GAT1 ZNF44 KIAA1671 PMAIP1 TBC1D16 CDKN2B RBM43 CLDN11 GAB2 HSCB CUL4A MIEF2 CCBE1 CROCC LARP1 POU2F1 TSLIG3A CPT1A CSTPP1 MT-ND1 MB21D2 NOCT FANCC TYMP EPOP JUN UBASH3B LPCAT1 BCL2L11 ATF7IP2 COA7 BRCA2 MLKL DZIP3 THOC1 FIP1L1 LGALSL ARFRP1 DOLK DUSP8 CLEC4E CDKN1A ORC5 NR2F6 GRK4 TUBGCP3 RIOX1 PELI1 RXRA TMEM201 NME6 SBF1 DNAJC16 GLIPR1 THAP7 TTPAL GXYLT1 RYBP RSAD2 SPCS3 TRIB3 PPP1R10 ZBTB10 NT5C3A TRMT6 CDCA7 BHLHE40 RAE1 SMAP2 ZNF317 TANK RIPOR2 PSMB8 C2orf68 LRRC41 IL23A DAXX ENDOD1 AR SLC9A8 RAP2C ING1 B3GNT5 MED28 MGME1 GBP3 ERG MEF2C CLDN1 NXN MT1E MT-CYB CCN2 GAREM2 APOL6 SEC24A ABHD17C ZMYND19 AVEN POP1 SOX12 A4GALT CHKB VAV2 PATL1 TPRG1L CHMP5 FAM222B FZR1 ANGPT2 OARD1 WDR35 ROR1 ZNF143 C1S CTDSPL PUDP TYSND1 SF3B4 MYCT1 ATOSB NSMCE3 MT-ND4 KLHDC8B CGAS BAZ1A VANGL1 RASSF7 GCH1 EEF2K TDRD7 ZNF419 DDX59 FBXO46 NUDCD2 ALKBH4 TRAF2 SLC25A28 GALNT15 SLC29A1 CCNE1 CMIP REPIN1 ANXA5 ARFGAP1 ZNF620 E2F8 RGS4 NSUN6 DNAAF10 FAAP100 VPS18 MPP4 MAFG OMA1 LST1 GRK5 DCAF16 SESN1 LYRM7 NFKBIE IL15RA TEDC1 IFNGR2 IGFBP1 GADD45B GATD1 KCTD20 PIBF1 NEDD9 NUFIP1 NHLRC2 ZNF274 IFT20 UBIAD1 SLC66A2 IFNL1 NUDT4 MRNIP RFWD3 XYLT2 FBXO38 MANBA CTC1 KBTBD8 ZC3H12A WTAP SERPINH1 GFOD1 BORCS8 PAWR FAS MED18 FBXO31 ZBTB16 PIP5K1C MSRB1 WIPF2 PPP1R15A RNASEK ZNF672 TATDN3 TRAF5 GPRC5A FAM219A FAM217B KLF7 BMP4 ARHGEF17 KDM4B ORAI2 SUPV3L1 PLXNA1 PLEKHG3 PRRC2A ESM1 PCYOX1L SEC14L1 TXLNG EPC1 TMEM217 ALPL PPP1R18 THAP5 WDR82 ZNF500 RNF41 RNF121 TBK1 MLYCD PXMP4 ZNF621 MAVS VCAM1 CHIC2 NOA1 FRMD8 UBALD1 BIRC3 MAP3K5 PAN2 TMEM177 VAMP2 SPACA6 DGCR2 CLCC1 ANKRD52 ODC1 MPI IFI44 JMJD4 PLEKHA4 ENTPD4 STEAP2 IFI16 PSTPIP2 CSRNP1 SLC30A6 NEURL1B PDK4 ZNF107 NUDCD3 MEGF6 SPOUT1 IGHMBP2 SNTB2 ALDH1B1 PRELID2 MRPL27 ARID5A DGKQ FOXF1 ANKRD54 BCL6B INPP5D RAB32 PALB2 NXF1 MT-ND2 TATDN1 DOK1 JARID2 NACC2 NMT2 IL6R CYB5D2 TLR4 MTCL1 FLI1 FASTKD1 HBEGF ZNF550 GPCPD1 PRCC INTS2 SLC39A11 NFKBIA SFR1 SPPL2B IFFO1 TOX GBP5 AGPAT3 ATAT1 YRDC XDH TBC1D4 PHF23 ZMYM5 KATNBL1 SH3TC1 CSF3 H1-3 LACTB NOVA2 CXCL5 ZBTB5 PAFAH1B2 RAB11FIP1 HERC6 NFKB2 KHDC4 MRRF TAL1 CLDN15 FRMD6 PDRG1 THAP6 ANKRD1 PTP4A1 TRAPPC1 WDR53 CEP63 TAF1D EAF1 OXSM NCR3LG1 RIC1 NFKB1 LAMA3 KANSL1L RFT1 POT1 FBXL18 CYLD HSH2D LIPA IQSEC1 TXNRD1 TRAF1 CREM ID1 TLR2 USP18 OSER1 RBM19 CBX7 HIVEP2 LTA NKX3-1 TBL1X ITPRIPL1 ZBTB42 RNF220 TMEM132A PRR11 GJA1 EFTUD2 LONP2 MBP BOK IL1A ZNF652 STX10 MAD2L1BP CEBPG ARHGAP35 CCNL2 ARL14EP TNFAIP3 TIFA CCDC88C OPA3 ZNF670 RHBDF1 ZNF48 BBIP1 SLC25A25 CTDSP2 CXCL3 MYBL1 GORAB SLC38A12 CLINT1 TENT5A TUBA1A NAIF1 SYDE1 POLR1A SKIL LRRC58 ZBTB45 GBP4 PPP1R9B DCAF7 MYO9A PANX1 IMMP1L TRMT2A CD274 BUD31 EGLN1 HES1 EHD2 FKBP14 EGFL8 AMOTL1 BIRC2 TBC1D25 PUS7L ISCA2 TMEM187 SRGAP2C SELE CDC42EP2 EXOSC9 CX3CL1 ARL5A NIT1 NCOA7 TNFSF13B IQCB1 PINX1 MELK RPL26L1 RRM2 FOXN3 ZNF217 ACTG1 EMG1 CCNT2 RNF19B EFNB1 NR2F2 HCCS LTB CACNA1A PNPLA8 BATF2 MT-CO1 TIGD3 IFIH1 METAP1 STIL DSP RBBP6 JMJD6 PCF11 ZNF445 PTBP2 EGR1 EPHB4 CSPG4 LYRM1 MAPK12 TAF13 SLC26A2 DNAJC5 CXXC5 SPATA2 AP5S1 TNFAIP8 AMZ2 ZNF654 GCLM PUS3 AUNIP DNAJA1 MN1 BATF3 JUNB MAST2 NDST1 DDX60 C11orf24 ZNF784 PCNX1 INTS12 ZNF205 ID2 GNA14 KCTD7 RTL10 TNFRSF10D CCDC71 METRNL TMTC4 RUNX3 OTUD4 KATNAL1 AGPAT4 LAMB3 LAMTOR3 NXT2 TSPYL1 PPM1K CCL2 SMOX BLCAP KIAA0930 KDM6A ST3GAL1 MRPL28 EFNA1 SEMA6C SLC16A3 ZFP64 SMIM30 NEURL3 HDAC11 RASIP1 CCNB1IP1 CCL20 TWIST2 SLC27A4 TBC1D13 BCL3 ZBTB6 SCAF4 SLFN5 SNX33 YME1L1 KLF4 MAP3K6 CLK1 ATP5MC1 BAIAP2 LIMS2 CACNG8 EZH2 AGAP1 ETV3 FGFRL1 KLF11 ZNF526 TTN TRANK1 TMEM181 TAB1 UVRAG IRF1 TMEM101 CEP135 LDLRAD3 KBTBD6 CCDC85B C1orf54 NFKBIB PDGFB TGFBR3 SERTAD1 TRIB1 GTF2B ZNF346 CLEC2D CDC25B LRG1 NBN RALGPS2 SORBS2 HRCT1 UMPS UBA7 KAZALD1 NAV1 PTGES2 MEGF8 TAF7 IVD FIGN OASL CDK5RAP1 STOML1 DUSP14 IFIT3 GNA13 AZIN1 PRR5L PDZD2 SLC30A4 FJX1 RUNDC1 MLXIP SH3RF3 LAMA2 MTF1 LDLRAP1 ATF3 SOCS3 IER2 USP54 CXCL2 SMUG1 TMTC1 LAMP3 DUSP6 TRAFD1 ZMIZ1 CHST12 ADM2 GADD45A SLC16A6 PHYH GJC1 PIGM LURAP1L POFUT1 TRIM14 MASTL PLEC CTDSP1 RNMT METTL18 ARHGEF15 TAP1 METTL1 L2HGDH BBC3 MECR HIF3A ACOX3 PLXNB1 NR4A2 BTG3 CCNF ST6GALNAC4 GBP2 SLFN13 CXCL10 FNDC3A ATP2B1 MTFR2 PIP5K1A PHF1 PTPRE SFI1 MTMR11 KLF10 TFPI2 FOSL2 SESN2 SEMA3D GBP1 NCS1 ZNF773 NFATC2IP SMAD6 LHFPL2 ZNF134 TJAP1 SLC35B3 TNFRSF1B MYL6 PLAUR ZNF7 MAP7D3 TRIM69 PRPS2 CHMP4B FZD2 SDCBP2 TICAM1 CENPI TMEM250 GPBP1 ZNRF3 COXFA4L3 RND1 EPHA2 VKORC1L1 TNFRSF1A ZFPM2 ADAM17 ZFAND2A ZFYVE28 IL7R ABCD3 XAF1 LRRC47 ARVCF PUF60 ITFG2 TRA2A TAF11 RCAN1 KDM6B FOSL1 CFLAR RIMKLB CXCL8 DENND5B MT-ND5 TYW2 GK5 SYNPO2 PTPN23 NFIC CXCL1 LAMA5 KRCC1 MT-CO2 TRA2B TRIM26 NIPA1 RGS20 ZNF397 RRAD TMEM120B HECW2 ASB1 EEF1AKMT2 LIG4 MBTD1 NAV3 NR2F1 TTC32 SMIM19 TGIF1 HSPBAP1 TPCN2 RND3 MYD88 SOD2 COL5A2 LIMA1 ZC3H6 BRI3BP NUP153 TXNIP PRKCE ALG3 GRWD1 ZUP1 INCENP ICAM1 ABCC1 PTPN1 AKT2 RELB C1QTNF1 PPM1D HEG1 AHNAK2 NDE1 RAB11FIP3 VDR NCKIPSD PLA2G4C FAM171A1 TTLL3 MLLT11 SH3BP2 ATOH8 FST CSGALNACT2 CYTH3 RIPK2 DUSP16 HDAC9 E2F7 TIMM10B GCNT1 IL6 IL18R1 IFNB1 PARP6 CWC25 DUS4L KCNK6 PRRG4 GCA CANT1 TECPR1 DDX60L C9orf85 AIF1 MSX1 PCGF1 NFE2L2 ZNF267 SNX8 ZC3HAV1 MYCBP MTO1 TIAM2 LRRC32 REL LRP6 WNT2B SDC4 METTL25B ACADS DDIT3 HNRNPC CLDN14 KBTBD2 RNF24 ETS2 IER3 MPZL2 BHLHE41 FEM1C AKAP17A MT-ND6 SH3PXD2B FAM20C INSR C19orf47 SPRYD3 FBXO42 PIK3CB WDR4 RSRC2 GON7 MYLIP MAFF PPP1R8 ZBED8L CBX4 FAM53B ACTBL2 WAC GRAMD2B RUNX1 CSF1 HERC5 MXD1 ATG9A PAXBP1 LMO4 PTPRJ FOXO1 IFIT2 DSE TNFAIP2 EHMT1 PDE4C MAGI1 ABL1 AP1S3 FBXO5 BCL10 TBC1D9 IL1B EPHB2 ETS1 STAT5A CPEB3 IL4I1 ARRDC3 RRS1 PRIMPOL SNRNP35 EFNB2 FLNC DCP1A CPEB2 MIS12 ST7L THUMPD3 SMURF1 CXCL6 EGLN2 CNKSR3 DGCR8 ZNF354A RBMXL1 HAPLN3 NCKAP5L NFKBIZ HSPA14 RAB42 RTP4 C5orf24 CTSS TNF PLA1A LAMC2 OAS1 STRIP1 PRPF39 KDM2A ZNF525 AKIRIN2 USP49 POC1A IRAK2 SCML1 EDNRA SEPSECS SLC35C1 ZFP36L1 SLC35F6 PEX11A CCDC122 SPC24 ABHD15 TIPE1 PSMA6 CCL5 BCL6 ITPR1 SLC36A1 GEMIN4 PPP2R1B TFCP2 TMT1A SLC38A2 AZI2 CXCL11 CD93 BRD8 IL1RN PHF11 DHX58 ELL RMND5B S100A2 CCNL1 HIF1AN

Column: 41598_2022_13043_MOESM2_ESM.xlsx-Dataset_1_4_-_Supplementary_dat-Unnamed_5
Caption: 1.2 × 107. In total, 11,398 genes for each treatment were mapped (Supplementary Datasets **1.1**)  Supplementary Information 2
Genes (971): PUS3 FOXN3 FEM1C BCL3 MAST2 MEF2C UBA7 BBC3 RCAN1 HRCT1 CYTH3 FZD2 CENPI WAC CEBPG SPRYD3 BRI3BP MTMR11 RTL8B MYBL1 SLC36A1 SH3PXD2B CLDN14 TMEM187 ETS1 MANBA FJX1 NEDD9 IGHMBP2 FBXL18 AVEN POC1A TATDN3 ZNF621 ZNF500 SNTB2 MED18 B3GNT5 IFI16 DENND5B PLXNA1 PCGF1 TMEM201 MSRB1 PARP6 CUL4A B4GAT1 TRMT2A EFNB2 TIGD3 ARHGAP35 TSPAN17 PRPS2 ELL GK5 ZFPM2 KDM6B DOK1 CDCA7 KCTD7 MVB12B TPRG1L TMEM217 SESN1 INCENP REPIN1 AKAP17A IL23A TMEM101 ETS2 BAIAP2 GAREM2 PDE4C REL CCDC71 UBASH3B FAAP100 IFT20 DUS4L HEATR6 OMA1 CEP63 RRAD FIP1L1 AGPAT4 CLEC2D TNFAIP8 DHX58 PRRG4 STIL ZNF550 KRCC1 ALKBH4 CSRNP1 NBN NPR3 NFKB1 NXF1 HNRNPC TAB1 MBP SLFN5 CCNE1 SLC38A12 DUSP16 GCNT1 ABCC1 ZC3H6 RND3 ORC5 NUDCD3 IQSEC1 TRIM69 C2orf68 CXCL10 LTA CWC25 KBTBD8 TEDC1 DRAM1 IFI44 E2F8 BRD8 TBC1D9 CCDC122 HECW2 NFKBIE INSR IL6 ZNF267 HBEGF PWWP3A SH3TC1 NXN OXSM CTDSP1 ROR1 CACNG8 ZUP1 KIAA0930 HEG1 ZNF652 NAV3 C1S TYW2 TBC1D4 ANGPT2 TPCN2 IER2 LIMS2 NUFIP1 TBC1D13 FOSL1 IL1B ITPRIPL1 TUBGCP3 DNAAF10 PLEKHA4 CSGALNACT2 LRRC58 FAM217B SLC35B3 NXT2 RAB11FIP3 TRAF1 LACTB GAB2 RNF24 TLR2 C11orf24 PUDP PLAUR TRANK1 ZNF274 ADAM17 TNFRSF10D ZNF317 CLCC1 NACC2 FBXO46 FBXO38 PUS7L MT-CO1 LRRC47 AKT2 POT1 NCOA7 PDK4 TSPYL1 BRD9 ENDOD1 SESN2 KATNAL1 MB21D2 RBMXL1 OSER1 ZNF445 MYL6 LONP2 PRR5L PEX11A METTL1 PRELID2 EZH2 PLA1A IFFO1 NCR3LG1 SH3BP2 HSPBAP1 BTG3 STOML1 NEURL1B LURAP1L TRIM14 XYLT2 CDKN2B TBC1D16 DDX60 EPHB4 MELK LGALSL EGFL8 ZNF419 SLC35F6 RBM19 CCNB1IP1 BCL2L11 MSX1 FBXO31 SFI1 KIAA1671 BAZ1A NOVA2 TRA2B TXNIP RAE1 SOX12 LHFPL2 PLA2G4C PHF23 KATNBL1 OPA3 MAFG SERPINE2 AIF1 RIC1 DZIP3 ENTPD4 C19orf47 MAD2L1BP SPCS3 PRRC2A PPP1R18 ACOX3 LARP1 A4GALT WNT2B SMURF1 DGCR8 LPCAT1 CLDN15 TIAM2 RBBP6 JMJD6 EEF2K TAP1 CHMP5 FLNC RFWD3 FRMD8 STAT5A NFKBIZ HERC6 TMEM120B KLF7 METRNL USP18 VCAM1 PAN2 VPS18 RPL26L1 EPC1 CCNF RUNX3 MPP4 FAS ANXA5 ACADS CHMP4B SOCS3 ZMYND19 AUNIP POFUT1 ARRDC3 NDST1 NFE2L2 CDC25B GCLM PELI1 ACTBL2 ZNF143 ICAM1 TRAFD1 GRAMD2B MT-CYB FNDC3A ZC3H12A CLDN11 INTS2 STRIP1 ATP2B1 NFKBIA RAB32 NFKBIB HSPA14 ERG HERC5 ARFGAP1 SYNPO2 SLC30A4 EFNB1 PTPN23 POLR1A ZNF217 PTPN1 RAB11FIP1 AMOTL1 MLXIP TFCP2 SLC16A6 ZMIZ1 RRM2 HSCB PTP4A1 TIMM10B CCDC59 SCML1 UVRAG FBXO42 ATF7IP2 ALDH1B1 TAF1D NR2F2 MYD88 PLEC ZNF205 SPPL2B DDIT3 WTAP BATF2 FRMD6 METAP1 DDI2 GATD1 ERN1 CD274 SLC16A3 FAM171A1 NR4A2 CXCL2 CSF1 GPCPD1 MPZL2 OAS1 TNFSF13B RFT1 GTF2B GBP1 PSTPIP2 ING1 RYBP CSTPP1 DAXX CTC1 CGAS THOC1 SLC25A28 VAV2 FAM20C AR ABHD17C RSAD2 OASL TJAP1 SNX8 KLF4 SMIM19 ZC3H12C MT-CO2 TGIF1 TMEM132A CPEB3 TMEM177 SOD2 CPTP GORAB CLK1 MTO1 RRS1 OTUD4 NBEAL2 ID2 SPOUT1 CSPG4 DCP1A MAP3K5 GBP5 GRK5 SMAD6 TBK1 ARID5A SBF1 KCTD20 ITPR1 VANGL1 LAMP3 TOX CHKB SERPINH1 GNA14 BCL10 MTF1 ZHX3 CREM LAMC2 CSF3 EEF1AKMT2 CDC42EP2 IL4I1 DUSP8 GPBP1 IMMP1L KBTBD2 AGAP1 SUPV3L1 L2HGDH IL1A BOK MPI IFNGR2 MECR ATOSB ATP5MC1 FAM219A APOL6 TRMT6 ZNF526 COXFA4L3 TRIM26 PIBF1 HCCS PANX1 ARFRP1 ANKRD52 XAF1 TATDN1 NIF3L1 SLC9A8 CPT1A MRNIP METTL18 THAP6 MLLT11 FOXF1 TNF SMAD1 GXYLT1 CD93 BCL6B KANSL1L C1QTNF1 MEGF6 DUSP6 BUD31 AZI2 KLF10 CCNL2 NT5C3A FAM222B XDH GCA SLC35C1 CLINT1 PPP2R1B LRG1 NSMCE3 PALB2 CCBE1 CACNA1A LAMA3 TSLIG3A TRAF5 ISCA2 PIK3CB SEMA6C CTSS RUNDC1 ASB1 TTN PTPRE ABCD3 ANKRD54 KBTBD6 MT-ND4 CCNT2 AGPAT3 CX3CL1 FIGN NMT2 NIPA1 TRIB1 ZBED11 PSMA6 LDLRAP1 LAMA5 ARL14EP SLC26A2 IVD SLC29A1 CBX4 PSMB8 ZNF107 SLC39A11 ZNF620 DSP CTDSPL ABHD15 ENO3 SLFN13 ZBTB6 SFR1 POP1 EPHB2 TXNRD1 WDR82 PPP1R8 HAPLN3 KLF11 STX10 CYB5D2 LRP6 NSUN6 RTL10 PPP1R10 CXCL8 USP54 STEAP2 ZBTB21 CFLAR THBD CYLD TIFA ZBED8L BLCAP EGLN1 JARID2 CCNL1 GADD45B SEMA3D RGS4 NFATC2IP NFKB2 MYCT1 DUSP14 CDCA4 ZNF525 ITFG2 ODC1 ZNF670 LST1 LIMA1 NOA1 PHF11 MAP7D3 SDCBP2 RND1 LAMA2 MYCBP UBALD1 ZNF346 ZFAND2A SNRNP35 ZFYVE28 TMEM250 SLC27A4 TIPE1 MXD1 ABL1 TMEM181 PIP5K1C RXRA BORCS8 HIVEP2 HIF1AN ALPL RIOX1 CCL5 EHMT1 NIT1 TNFAIP6 DCAF16 GEMIN4 PHF1 ID1 TTPAL NFIC SEC24A PLEKHG3 CCDC85B PRCC ANKRD1 FLI1 CHIC2 MIS12 SLC30A6 CCN2 RIPK2 C5orf24 EFTUD2 WDR4 PTBP2 PAFAH1B2 MTCL1 GCH1 RALGPS2 YRDC GLIPR1 KDM4B CBX7 EPHA2 ZMYM5 ZBTB45 SPATA2 SMOX CCL20 POU2F1 JUNB CMIP ST6GALNAC4 MIEF2 LYRM1 DNAJC5 GRWD1 TFPI2 RAP2C HIF3A TENT5A MAVS GNA13 BHLHE41 SRGAP2C ZBTB42 TBC1D25 SORBS2 INPP5D AP5S1 CDK5RAP1 SELE AMZ2 ZBTB5 UMPS SMAP2 CPEB2 TRPC1 CXCL3 LIG4 BATF3 PPP1R9B NUP153 CXCL6 MT-ND1 RIPOR2 PRR11 TRA2A PDGFB CXCL5 SPC24 PTGES2 ANXA8L1 PCNX1 SPACA6 TMT1A GDF5 UBIAD1 RGS20 TRIB3 TTC32 MRPL28 SLC25A25 JMJD4 SLC38A2 RNF121 FOSL2 HSH2D SKI ZNF773 GBP3 ESM1 NCKAP5L MLKL TRAF2 IFIH1 S100A2 HDAC11 IFIT2 LAMTOR3 MEGF8 IL6R DOLK THUMPD3 NUDCD2 C9orf85 ATG9A SKIL TDRD7 IFNB1 MRRF ZBTB10 ARHGEF15 ADM2 MT-ND2 LTB EDNRA RSRC2 TNFRSF1B RHBDF1 YME1L1 PPM1D G0S2 VDR SDC4 MLYCD ZNF354A CTDSP2 COL5A2 SEPSECS CCDC88C SLC66A2 ZNF672 TMTC1 TICAM1 KCNK6 SEC14L1 RNF19B ZBTB16 DNAJA1 VKORC1L1 MT-ND5 RAB42 ZNRF3 GADD45A MAFF IL18R1 TUBA1A FST MDC1 PTPRJ USP49 NAV1 TMTC4 BHLHE40 ATOH8 NCKIPSD BIRC2 TRAPPC1 DDX59 TNFRSF1A LRRC32 TWIST2 EIF2AK3 LMO4 RASSF7 LDLRAD3 DGKQ CANT1 PLXNB1 NR2F6 METTL25B KDM2A PRIMPOL EFNA1 TAF7 LIPA ZC3HAV1 TAF13 NKX3-1 SMIM30 ORAI2 NDE1 RELB GBP4 FAM53B MT1E MAPK12 PNPLA8 CXCL1 PDRG1 NAIF1 TRIM21 CEP135 AZIN1 RNF220 IRAK2 CNKSR3 ZNF44 PUF60 ARL5A IL7R BBIP1 MT-ND6 NEURL3 PCYOX1L FASTKD1 IL15RA EHD2 DKK1 RUNX1 H1-3 BMP4 NHLRC2 COA7 RNASEK IFNL1 THAP5 ETV3 IQCB1 TECPR1 AHNAK2 RIMKLB KAZALD1 SERTAD1 TAL1 ZFP36L1 NME6 CCL2 ZNF784 IFIT3 MYLIP PINX1 FBXO5 OARD1 GON7 TET3 CXXC5 PAWR AKIRIN2 ZNF48 HES1 KLHDC8B RMND5B ZNF397 PMAIP1 PRKCE TGFBR3 LYRM7 IL1RN MTFR2 TAF11 TNFAIP2 PATL1 EGLN2 RNMT FKBP14 NOCT TTLL3 DCAF7 TNFAIP3 WDR53 ZBTB17 RNF41 JUN NUDT4 BRCA2 ARVCF IRF1 GFOD1 DSE EGR1 PPP1R15A BCL6 GBP2 MBTD1 AP1S3 EPOP INTS12 PCF11 PIGM ALG3 TYSND1 C1orf54 TYMP PAXBP1 CHST12 AKNA CDKN1A MGME1 DGCR2 RTP4 RBM43 NCS1 ZNF134 MYO9A KDM6A SH3RF3 PIP5K1A SCAF4 ATF3 WDR35 CBX6 SYDE1 WIPF2 THAP7 GALNT15 MRPL27 TXLNG MASTL ZFP64 PXMP4 GJA1 FOS FANCC PRPF39 SNX33 RASIP1 NR2F1 SF3B4 GPRC5A EAF1 EXOSC9 E2F7 KHDC4 ING3 PPM1K PHYH IGFBP1 CLDN1 ST3GAL1 IER3 FZR1 FGFRL1 MAGI1 ATAT1 TBL1X TANK ZNF7 ACTG1 MN1 SMUG1 GRK4 BOP1 DNAJC16 ST7L PDZD2 HDAC9 FOXO1 MAP3K6 DDX60L BIRC3 ARHGEF17 TLR4 CROCC CLEC4E VAMP2 EMG1 GJC1 ZNF654 LAMB3 MED28 CXCL11 LRRC41 CRIPT

Column: 41598_2022_13043_MOESM2_ESM.xlsx-Dataset_1_5-Supplementary_dataset_1_5_Common_genes_identified_after_incubation_of_HBMECs_with_rDIII_of_protein_E_of_TBEV_and_WNV
Caption: 1.2 × 107. In total, 11,398 genes for each treatment were mapped (Supplementary Datasets **1.1**)  Supplementary Information 2
Genes (154): NMT2 DHX58 ADM2 BIRC3 ZC3H12A TYMP NFKBIA IL23A TMEM132A TFPI2 LTB TRAFD1 NFKBIE IFNL1 HERC6 PPM1K NCOA7 APOL6 DDX60 RRAD NEURL3 PLA2G4C ACTBL2 CXCL11 SERPINE2 NKX3-1 IL7R OASL TAP1 BATF3 PLEKHA4 HIVEP2 NBN RAB42 STOML1 RSAD2 CACNA1A WTAP DSP HECW2 SESN2 PHF11 IFNB1 TLR2 G0S2 USP18 PMAIP1 MAFF GBP1 GCA NT5C3A IFIH1 GBP3 NFKB2 HAPLN3 CLEC4E LAMP3 CXCL2 IL18R1 CTSS CXCL1 CXXC5 GCH1 BATF2 JUNB SYNPO2 IFIT3 NAV3 PANX1 TRAF1 CFLAR CCL2 TNFSF13B LIPA SELE TUBA1A VCAM1 RNF19B AP1S3 TRIM69 DSE TNFAIP2 IFIT2 OAS1 PSTPIP2 RIPK2 CXCL10 FAS TNF LRG1 TENT5A CXCL3 RTP4 PLA1A CCL5 ERN1 TRIB1 TRIB3 HSH2D RUNX3 IL15RA BBC3 MYD88 GBP2 TRIM21 C1QTNF1 RBM43 BCL6 IL1A IRAK2 DRAM1 GBP4 MLKL ARID5A CXCL5 LAMC2 TRANK1 TNFAIP6 CYLD CLDN14 IL6 IL1RN CCL20 IRF1 C1S TXNIP CXCL6 GBP5 CNKSR3 ZC3H12C FST PDZD2 MSX1 ICAM1 CSF1 CSF3 BRI3BP LAMB3 CLDN1 ATF3 CX3CL1 IL4I1 DDX60L HDAC9 RELB RND1 SLC25A28 CXCL8 COXFA4L3 TNFAIP3 HERC5 USP54 NFKBIZ SLFN5

Column: 41598_2022_13043_MOESM2_ESM.xlsx-Dataset_1_5-Unnamed_1
Caption: 1.2 × 107. In total, 11,398 genes for each treatment were mapped (Supplementary Datasets **1.1**)  Supplementary Information 2
Genes (154): CLDN1 CSF1 TXNIP ZC3H12A PSTPIP2 MLKL NT5C3A TRAF1 GCA LRG1 PLA2G4C OASL C1QTNF1 DRAM1 GBP5 DHX58 TYMP CXXC5 DSP CLDN14 NMT2 CXCL3 IFIT2 WTAP RUNX3 LTB IL1A CCL20 G0S2 NCOA7 CXCL2 SESN2 NFKBIE HERC6 MAFF SELE IL18R1 ATF3 GBP3 RELB ICAM1 TAP1 CFLAR LAMC2 AP1S3 FST RSAD2 CXCL10 NFKBIA NEURL3 TFPI2 NFKBIZ IRAK2 OAS1 GBP4 DDX60 LAMB3 IFIT3 PHF11 IFIH1 PANX1 TNFAIP6 TRANK1 CXCL6 CYLD STOML1 PLEKHA4 CXCL8 BBC3 RNF19B CXCL5 CTSS PLA1A IFNL1 NBN GCH1 TRIM21 MSX1 BRI3BP JUNB TRIB3 COXFA4L3 RND1 NAV3 VCAM1 PDZD2 DSE IL15RA CACNA1A C1S RTP4 IL7R GBP2 BATF3 NKX3-1 RBM43 CCL2 TNFAIP2 IL1RN TMEM132A CLEC4E NFKB2 RRAD HERC5 SOD2 HIVEP2 ZC3H12C CNKSR3 GBP1 LIPA TNFSF13B TNFAIP3 PPM1K IRF1 ARID5A MYD88 BCL6 SERPINE2 HSH2D CCL5 BIRC3 FAS HDAC9 HECW2 IFNB1 DDX60L TENT5A TRIM69 BATF2 CXCL1 HAPLN3 USP54 SLC25A28 IL4I1 IL23A SLFN5 ADM2 USP18 TUBA1A ACTBL2 PMAIP1 TRAFD1 CX3CL1 TNF CSF3 APOL6 CXCL11 TRIB1 RIPK2 SYNPO2 RAB42 TLR2 IL6 LAMP3

Column: 41598_2022_13043_MOESM2_ESM.xlsx-Dataset_1_5-Unnamed_4
Caption: 1.2 × 107. In total, 11,398 genes for each treatment were mapped (Supplementary Datasets **1.1**)  Supplementary Information 2
Genes (155): DSE TNFAIP3 MSX1 NT5C3A SERPINE2 CX3CL1 ZC3H12A SELE IL1A CXCL2 PLA2G4C TNFAIP2 BRI3BP WTAP SESN2 C1QTNF1 JUNB ACTBL2 TRIM69 C1S NMT2 TXNIP GBP3 RELB USP18 SYNPO2 TRIB3 ARID5A DRAM1 MAFF COXFA4L3 HERC5 CXCL1 IL6 OAS1 CFLAR PPM1K HERC6 ICAM1 FAS LIPA AP1S3 RND1 TMEM132A TUBA1A APOL6 MYD88 CLDN14 PLEKHA4 NBN NEURL3 CSF3 LRG1 DDX60 TRIB1 BATF3 TRIM21 PANX1 RSAD2 TRAF1 NFKBIE PMAIP1 HSH2D IL4I1 TRAFD1 BBC3 DSP CXCL8 IRAK2 IL7R GBP4 CLDN1 G0S2 TRANK1 CACNA1A DHX58 TFPI2 CLEC4E CCL5 TAP1 TNFSF13B GCH1 STOML1 NFKBIA GBP5 HECW2 GBP1 BIRC3 TNFAIP6 IFIT2 TENT5A DDX60L IL1RN HIVEP2 SOD2 RRAD VCAM1 GBP2 RAB42 ERN1 NFKBIZ NAV3 PHF11 CXCL6 PLA1A GCA MLKL OASL TNF TYMP SLC25A28 TLR2 CNKSR3 CCL2 IFIT3 RTP4 IL23A IL18R1 NCOA7 IL15RA ZC3H12C HDAC9 CXCL11 CCL20 RIPK2 IFNB1 CXCL10 PDZD2 SLFN5 CXXC5 ADM2 RBM43 LAMB3 CYLD FST CSF1 NFKB2 CTSS IRF1 BATF2 RUNX3 BCL6 IFNL1 LTB RNF19B LAMP3 CXCL3 HAPLN3 PSTPIP2 LAMC2 IFIH1 NKX3-1 USP54 ATF3 CXCL5
